Source: Rummagene, which extracts columns of genes from supplementary tables. Genes are given as human symbols even where the study used another organism, and not in the table's order.

Genes (8): BDNF FKBP5 EGR1 SLC6A4 TPH2 CREB1 NR3C2 EXOSC6
Column: PRP2-3-e00190.nxml--Target
Caption: analysis. The total numbers of samples included for each gene are listed in Table **2**  Two‐way ANOVA of the effects of verapamil, escitalopram and verapamil × escitalopram interaction on mRNA expression in the hippocampus (n = 7–10 per group)GRMRFKBP5EGR1NGFI‐BSERTTPH25‐HT1ATREK‐1BDNFCREBp11

Paper: PMC4777256
